Gene lists read by software from the paper's tables and supplementary files (Rummagene). Names were converted to human gene symbols, whatever the organism studied; row order is not kept.

Genes (39): LAT2 FOS B2M CEBPB GZMK CD27 FUT7 ARL4C FCGR3A CHI3L2 LAIR2 CCL4 JUN IER5 FOSB CD99 CD3E DUSP2 CALM1 NKG7 IFITM3 PRF1 GNLY HLA-E SELL IL7R PDE4D IRF1 CXCR3 GZMH CD247 GNG2 TCF7 GZMB KLRC1 CXCR4 XCL2 NFKBIA CXCR1
Column: Table_2.docx-0-Gene
Caption: were then compared among three timepoints (Rest, 80%, and +1H) ( Figure 2 , **Supplementary Table 2**)  Differentially expressed genes in NKT-like cells in response to exercise as determined by single cell RNAseq. GeneCards®: the human gene database was utilized to identify gene name and function (26). Upwards arrows (↑) indicate differentially expressed gene was upregulated between timepoints; downwards arrow (↓) indicates differentially expressed gene was downregulated between timepoints; double-sided arrows (↔) indicate there was no significant change in gene expression between timepoints  Click here for additional data file

Genes (16): CCR7 CXCR4 CD4 CD14 KLRK1 NCAM1 PDCD1 CD226 PTPRC KLRC2 CXCR3 TNFSF10 FASLG NCR3 SELL B3GAT1
Column: Table_1.docx-0-Name
Caption: 2 x 105 cells were labeled with appropriate combinations of the antibodies shown in **Supplementary Table 1**  List of directly conjugated antibodies used to label expanded CIK cells on day 21 via flow cytometry  Click here for additional data file

Genes (11): CCR5 CD226 CXCR4 NCR3 TNFSF10 KLRC2 SELL CCR7 KLRK1 CXCR3 KLRC1
Column: Table_1.docx-0-Alternate_Name

Paper: PMC9519182
